Paper: PMC11258302
Source: Rummagene, which extracts columns of genes from supplementary tables. Genes are given as human symbols even where the study used another organism, and not in the table's order.

Column: 41467_2024_45661_MOESM1_ESM.pdf-2-KDM5B
Genes (18): ARID3A ATF3 E2F1 EBF1 EGR1 FOS FOXP2 GTF2B HMGN3 HNF4A MEF2A MXI1 NR3C1 REST SREBF2 STAT3 USF2 ZEB1
